Paper: PMC8923131
Gene lists read by software from the paper's tables and supplementary files (Rummagene). Names were converted to human gene symbols, whatever the organism studied; row order is not kept.

Column: CAC2-42-245-s001.docx-1-Gene
Caption: in bovine serum albumin, membranes were incubated with the corresponding primary antibodies (Supplementary Table **S1**)  Supporting information  Click here for additional data file
Genes (20): AKT1, ALDOA, ALDOB, ENO1, GAPDH, HK2, JAG1, KDR, LDHA, PDGFA, PFKL, PFKP, PGK1, PKM, PTK2, SIRT1, SLC2A1, SLC2A4, STAT2, VEGFA

Column: CAC2-42-245-s001.docx-6-Gene
Caption: in bovine serum albumin, membranes were incubated with the corresponding primary antibodies (Supplementary Table **S1**)  Supporting information  Click here for additional data file
Genes (12): ACOX1, AKT1, BCL2, GFAP, MCL1, MYC, PIM1, STAT1, STAT2, STAT3, STAT4, STAT6
